Source: Rummagene, which extracts columns of genes from supplementary tables. Genes are given as human symbols even where the study used another organism, and not in the table's order.

Genes (2043): AAAS, AASDH, ABCA5, ABCB6, ABCB8, ABCC5, ABHD11, ABHD14A, ABHD14B, ABHD18, ABHD5, ABI2, ABL2, ABRAXAS2, ACAA1, ACACA, ACACB, ACAD10, ACADVL, ACAP3, ACBD4, ACIN1, ACSF2, ACTN1, ACTN4, ACTR1A, ADAM15, ADAM22, ADAMTS13, ADARB1, ADAT1, ADCK2, ADCY6, ADD1, ADGRA2, ADGRB2, ADGRL1, ADISSP, ADK, ADPGK, ADRM1, ADSL, AFAP1, AFG2B, AFMID, AFTPH, AGAP3, AGO1, AGO4, AGRN, AGTPBP1, AGTRAP, AHCTF1, AHI1, AIF1L, AIFM2, AK2, AKAP10, AKAP11, AKAP13, AKAP8L, AKR1A1, AKR1E2, AKT1, AKT2, ALAS1, ALDH3A2, ALDH3B1, ALDH3B2, ALDH5A1, ALDH6A1, ALG14, ALG3, ALG5, ALKBH3, ALPK1, AMPD2, ANAPC11, ANAPC16, ANK1, ANKMY1, ANKRD10, ANKRD11, ANKRD13C, ANKRD17, ANKRD28, ANKRD6, ANO8, ANP32A, ANXA11, AOPEP, AP1G1, AP1G2, AP1S3, AP2M1, AP3M1, AP3S2, AP4M1, AP5Z1, APBB2, APEH, API5, APLP1, APLP2, APP, APPBP2, APPL2, APRT, APTX, ARAP1, ARFIP1, ARGLU1, ARHGAP17, ARHGAP44, ARHGEF1, ARHGEF11, ARHGEF12, ARHGEF2, ARHGEF5, ARID4B, ARIH2, ARL14EP, ARMC10, ARMC6, ARMC8, ARMC9, ARMCX5, ARMCX5-GPRASP2, ARPC2, ARRB2, ARVCF, ASAP2, ASB3, ASB7, ASIC3, ASL, ASS1, ASTE1, ASXL1, ATAD3A, ATF6B, ATF7, ATG10, ATG13, ATG16L2, ATG2A, ATG4A, ATG4B, ATG9A, ATOX1, ATP11A, ATP13A2, ATP13A3, ATP2A3, ATP2C2, ATP5F1C, ATP5MF, ATP5MG, ATP5MK, ATP5PF, ATP6V0B, ATP6V1H, ATP8A1, ATP8B1, ATP9B, ATPAF1, ATPSCKMT, ATRIP, ATRNL1, ATXN2, ATXN2L, ATXN3, ATXN7L1, AUP1, AURKA, AURKB, AZIN1, B3GALNT1, BABAM2, BACC1, BAG6, BANF1, BAP1, BAZ2B, BBOF1, BBS4, BBS9, BCAP29, BCAS3, BCAS4, BCL2L11, BCL2L12, BCL2L13, BCL9L, BCORL1, BCS1L, BDH1, BDP1, BECN1, BET1, BFAR, BID, BIRC6, BLOC1S5, BLTP2, BMF, BMP7, BOD1, BOD1L1, BPTF, BRAF, BRAT1, BRCC3, BRD10, BRD8, BRIP1, BTAF1, BTBD2, BTBD3, C12orf75, C14orf93, C19orf47, C1orf50, C22orf39, C2CD2L, C2CD5, C2orf15, C5, C5orf34, C8orf58, C9orf85, CA12, CA4, CABIN1, CACFD1, CACNA1H, CALM2, CALML4, CAMK2B, CAMK2D, CAMK2G, CAMLG, CAMTA2, CAPN10, CAPN12, CAPRIN2, CARD19, CARD8, CARM1, CARMIL1, CARS2, CASK, CASP2, CASP3, CASP7, CATSPERB, CBFA2T2, CBFB, CBR4, CBS, CBY1, CC2D1B, CCDC125, CCDC14, CCDC148, CCDC149, CCDC183, CCDC24, CCDC25, CCDC28B, CCDC50, CCDC57, CCDC77, CCDC78, CCDC90B, CCDC93, CCHCR1, CCM2, CCN5, CCNB1IP1, CCNL2, CCNY, CCP110, CCT6B, CD151, CD164, CD44, CD46, CD55, CD59, CD99L2, CDC25B, CDC25C, CDC42BPA, CDC42BPG, CDC45, CDCA3, CDCA7, CDIPT, CDK16, CDK5RAP1, CDK7, CDKN3, CDS1, CELF1, CELSR2, CENATAC, CENPE, CENPK, CENPL, CENPO, CENPX, CEP104, CEP128, CEP131, CEP135, CEP164, CEP192, CEP43, CEP57, CEP63, CEP68, CEP70, CEP72, CERCAM, CERS4, CERS5, CES4A, CFAP144, CFAP206, CFAP44, CHD1, CHD1L, CHD2, CHD6, CHFR, CHID1, CHMP2B, CHN1, CHRAC1, CHST10, CHTF18, CHTOP, CHURC1, CIRBP, CIZ1, CLASP1, CLBA1, CLDND1, CLIP1, CLK2, CLK4, CLN3, CLTA, CLTB, CMC2, CNEP1R1, CNIH1, CNNM3, CNOT2, CNOT8, COA1, COA8, COASY, COG3, COG7, COL4A5, COMTD1, COP1, COPB2, COPG1, COPS3, COPS7A, COPS7B, COQ4, COQ5, COX20, CPNE1, CPNE3, CPSF7, CRACD, CRCP, CREBBP, CRELD1, CRELD2, CRIM1, CROCC, CRTAP, CRTC1, CS, CSAD, CSDE1, CSGALNACT2, CSNK1D, CSPP1, CTBP1, CTBP2, CTDSP2, CTNND1, CTNS, CTSC, CTTN, CUL7, CWC25, CWF19L1, CXXC5, CYB561, CYB561D2, CYBC1, CYP2R1, CYTH1, D2HGDH, DACH1, DAGLA, DAP3, DAZAP1, DBF4B, DCAF10, DCAF16, DCAF4, DCAF6, DCLRE1C, DCP1A, DDB2, DDHD1, DDR1, DDX11, DDX19B, DDX27, DDX39A, DDX3X, DDX42, DDX49, DDX50, DDX55, DEMA1, DENND11, DENND4B, DEPTOR, DESI2, DET1, DGAT1, DGKD, DHPS, DHRS11, DHRS12, DHRS3, DHTKD1, DHX30, DHX33, DHX40, DIABLO, DIAPH1, DIAPH3, DIS3L2, DLG2, DLGAP5, DMAC2, DMKN, DMPK, DMTF1, DMTN, DMWD, DMXL2, DNAH14, DNAJC5, DNAL1, DNASE1, DNM1, DNM1L, DNM2, DNMT3A, DNMT3B, DOCK7, DOP1A, DPAGT1, DPH2, DPH5, DPH7, DPM1, DPP7, DPP8, DPY19L1, DPY19L4, DRAM2, DRC10, DRC4, DRC8, DSN1, DTNB, DUS4L, DUSP11, DUSP19, DYRK1B, EBPL, ECT2, EDEM1, EDEM3, EDRF1, EED, EEF1AKMT2, EEF1D, EFCAB11, EFEMP1, EFHC1, EHBP1, EHMT1, EHMT2, EIF2D, EIF3H, EIF3M, EIF4A2, EIF4G1, EIF4G2, EIF4G3, EIF4H, EIF5A2, EIF6, ELAPOR1, ELMO2, ELMO3, ELOVL1, ELP2, EMC10, EMC2, EMC4, EMID1, EML2, ENDOV, ENOPH1, ENSA, ENTPD6, ENTR1, ENTREP3, EOLA2, EP400, EPB41, EPB41L1, EPHA6, EPHB4, EPM2A, EPN1, EPN2, EPN3, EPS8L2, ERBIN, ERCC1, ERCC6, ERCC8, ERF, ERI3, ERLEC1, ERP29, ESRP1, ESRP2, ESYT2, ETFA, ETHE1, EVL, EXD2, EXO1, EXO5, EXOC7, EXOG, EXOSC1, EXOSC9, EZH2, FAAP100, FAAP20, FAHD2A, FAM111A, FAM114A2, FAM131A, FAM13B, FAM149B1, FAM177A1, FAM193B, FAM204A, FAM221A, FAM227B, FAM32A, FAM3A, FANCA, FANCE, FANCI, FANCM, FASTK, FASTKD4, FBH1, FBRS, FBRSL1, FBXL12, FBXL20, FBXL4, FBXL6, FBXO22, FBXW11, FBXW4, FCHO2, FCHSD1, FCSK, FDFT1, FDPS, FDXACB1, FER, FEZ1, FHL2, FIGNL1, FIRRM, FIS1, FIZ1, FKBP7, FKRP, FLNA, FLNB, FLOT2, FLVCR2, FLYWCH2, FMNL3, FN1, FNBP4, FOXM1, FOXRED1, FOXRED2, FPGS, FRS2, FTO, FXYD3, FYRD1, FZD6, G3BP2, G6PC3, GAB2, GABRD, GADD45A, GAK, GALK1, GALK2, GALNS, GALNT11, GANAB, GARNL3, GATAD2A, GATC, GATD1, GBA2, GCLM, GCOM1, GDPD5, GEMIN2, GEMIN4, GEMIN7, GFM1, GFUS, GGA1, GGA3, GGCX, GGNBP2, GID4, GIGYF2, GIPC1, GIT2, GK5, GKAP1, GLB1L, GLG1, GMIP, GMPPA, GMPPB, GNAS, GNB1L, GNE, GNPNAT1, GOLGA2, GOLGA3, GOLGA4, GOLGB1, GOLIM4, GOLM2, GORAB, GORASP1, GPR137, GPR157, GRAMD1A, GRAMD4, GRB10, GRB14, GRINA, GRK2, GSDMB, GSE1, GSN, GSTCD, GSTM4, GTF2A2, GTF2H2, GTF2I, GTF2IRD1, GTF3C2, GTF3C5, GTPBP1, GUK1, GUSB, HACE1, HACL2, HAGHL, HAUS4, HBS1L, HCFC1R1, HDAC10, HDAC11, HDAC6, HDLBP, HEATR5A, HEATR6, HECTD4, HERC3, HEXD, HGS, HIBCH, HIF1A, HIKESHI, HINFP, HIPK1, HIPK3, HIRIP3, HIVEP1, HLA-DMA, HLCS, HM13, HMBS, HMCN1, HMGA1, HMGN1, HMGXB4, HMOX2, HNRNPA1, HNRNPA2B1, HNRNPAB, HNRNPD, HNRNPDL, HNRNPH1, HNRNPK, HNRNPL, HNRNPM, HNRNPR, HNRNPUL1, HPS1, HPS3, HPS4, HPS5, HR, HRAS, HSCB, HSD3B7, HSDL2, HSF1, HSF2, HSF4, HSPA12A, HSPH1, HYI, HYKK, IARS1, ICA1L, IDH3A, IDH3G, IFITM10, IFT122, IGSF9, IL17RA, IL1RAP, ILF3, ILKAP, IMPA1, IMPDH1, INIP, INO80C, INO80E, INPP4B, INPP5K, INTS10, INTS12, INTS13, INTS14, INTS6, INTS8, INTS9, IP6K1, IPO9, IQCB1, IQCK, IQGAP3, IRF7, IRX4, IST1, ITFG2, ITGB1BP1, ITGB3BP, ITGB4, ITGB7, ITM2C, ITPA, ITPRID2, IVNS1ABP, JADE2, JAG2, JARID2, JMJD7-PLA2G4B, JMJD8, JPH3, KANK2, KANSL1, KARS1, KAT6B, KCNN4, KCTD17, KCTD20, KDM1B, KDM5B, KDM6A, KIAA0040, KIAA0319L, KIAA1191, KIAA1671, KIF13A, KIF15, KIF1B, KIF23, KIF24, KIF2A, KIF9, KIFC3, KLC4, KLHL17, KLHL20, KLHL24, KMT2E, KMT5B, KNTC1, KRABD2, KRABD4, KRIT1, KRT8, KYNU, LAMA5, LAMP2, LARP4, LAS1L, LCORL, LDLR, LDLRAD3, LENG8, LETMD1, LLGL2, LMBR1, LMF2, LNX2, LONP2, LRP11, LRP5, LRP8, LRPPRC, LRR1, LRRC28, LRRC42, LRRC45, LRRC56, LRRC8B, LRRC8E, LSM14A, LSM14B, LSR, LSS, LTAP1, LTB4R2, LTBP1, LTBP3, LTBP4, LUC7L, LUC7L3, LYPD6B, LYPLA1, LYPLA2, LYRM1, MACF1, MAD1L1, MADD, MAGI1, MAGIX, MAGOHB, MAN2B1, MAN2C1, MANBAL, MANEAL, MAP1LC3B2, MAP2, MAP2K2, MAP2K5, MAP3K3, MAP3K7, MAP4, MAP4K2, MAP4K4, MAP7, MAP7D1, MAPK1IP1L, MAPK8IP3, MAPK9, MAPKAP1, MAPKAPK5, MAPKBP1, MAPT, MARCHF7, MARF1, MARK3, MATK, MATR3, MAX, MAZ, MB, MBD1, MBIP, MBNL1, MBNL2, MBTD1, MBTPS1, MCCC1, MCCC2, MCEE, MCM9, MCRIP1, MCRIP2, MCRS1, MDM2, MDM4, MDP1, MEAF6, MECOM, MECP2, MED12, MED13L, MED15, MED16, MED24, MEF2B, MEGF6, MEIS3, MELK, MEMO1, MESD, METAP1, METTL15, METTL23, METTL25B, METTL26, METTL6, MFSD12, MFSD8, MGAT4B, MGLL, MGRN1, MICAL1, MICALL2, MICOS10, MIEF1, MIF4GD, MIMS1, MINDY1, MINDY3, MIOS, MIS12, MKI67, MKLN1, MLH3, MLLT6, MLPH, MLST8, MMAB, MMP19, MMP24OS, MMS19, MOB4, MOK, MON2, MORF4L2, MOSPD1, MPDU1, MPDZ, MPPE1, MPZL1, MROH1, MRPL10, MRPL11, MRPL21, MRPL22, MRPL32, MRPL48, MRPL9, MRPS10, MRPS18B, MRPS25, MSH2, MSH5, MSI2, MTDH, MTERF3, MTERF4, MTMR10, MTMR11, MTO1, MTOR, MTRR, MTSS2, MUC1, MUTYH, MVD, MYCBP2, MYG1, MYH10, MYL12A, MYL5, MYL6, MYO10, MYO18A, MYO1B, MYO5B, MYO6, MYO9B, MZT2A, NAA16, NAA40, NAA60, NADK, NADSYN1, NAGA, NAGLU, NAGPA, NAP1L4, NAPG, NAPRT, NARF, NARS2, NASP, NAXD, NBAS, NBEAL1, NBEAL2, NCAPD3, NCAPG2, NCKAP5L, NCOA6, NCOR1, NCOR2, NCSTN, NDOR1, NDRG2, NDUFA5, NDUFB5, NDUFB6, NDUFS1, NDUFV3, NECAP1, NEDD4, NEDD8, NEIL2, NEK11, NEK3, NEURL1B, NF2, NFAT5, NFATC2IP, NFIC, NFU1, NGLY1, NHERF1, NHSL3, NIT2, NLGN2, NME1, NME1-NME2, NMRAL1, NONO, NOP56, NOP58, NOTCH2, NPHP4, NPIPA1, NPIPB5, NPM1, NPNT, NPRL3, NPTN, NQO1, NR1H2, NR1H3, NR2C1, NR4A1, NRBP2, NRCAM, NRDE2, NREP, NRIP1, NRM, NSD2, NSMCE1, NSMCE2, NSMF, NSUN2, NT5C, NT5C2, NT5C3A, NTHL1, NUB1, NUBP1, NUBP2, NUDT16L1, NUDT7, NUMA1, NUMB, NUP107, NUP155, NUP210L, NUP50, NUP54, NUP62, NUP85, NUP98, NVL, NXPE3, OBSL1, OCIAD2, OCRL, ODF2L, OFD1, OGA, OGFOD3, OPTN, ORC2, ORC3, OSBP2, OSBPL2, OSTF1, OXA1L, OXR1, P2RX4, PABIR2, PABPC1L, PABPC4, PABPN1L, PACRGL, PACSIN2, PACSIN3, PAK4, PAM, PAOX, PAPOLA, PAQR3, PARD3, PARN, PARP11, PARPBP, PASK, PAXIP1, PAXX, PBRM1, PBX1, PC, PCBP2, PCBP4, PCDH1, PCED1A, PCGF3, PCGF5, PCLAF, PCM1, PCMTD1, PCNX3, PDCD6, PDE7A, PDGFA, PDIK1L, PDLIM2, PDPK1, PDPR, PDXDC1, PDZD11, PEA15, PER3, PEX14, PFDN4, PFDN5, PFKM, PGAP2, PGR, PHF1, PHF11, PHF20, PHF20L1, PHKA2, PHKG2, PHPT1, PHRF1, PHYKPL, PI4KB, PICALM, PIDD1, PIEZO1, PIGL, PIGN, PIGQ, PIGT, PIK3C2A, PIK3C2B, PILRB, PIP4K2C, PIP4P1, PISD, PITPNM2, PKD1, PKIA, PKIB, PKIG, PKM, PKP4, PLA2G6, PLAGL1, PLCG1, PLD3, PLEC, PLEKHA6, PLEKHB2, PLEKHG3, PLEKHH3, PLOD2, PLOD3, PLS1, PLSCR1, PLSCR3, PLXND1, PM20D2, PMF1, PMS2, PNISR, PNPLA7, PNPO, PNPT1, POC1B, POC5, POFUT2, POGLUT3, POLB, POLD1, POLDIP3, POLG, POLH, POLL, POLM, POLQ, POLR1B, POLR1C, POLR2D, POLR2J3, POLRMT, POMT1, POP5, PORCN, PPDPF, PPFIA1, PPFIBP1, PPIE, PPIL2, PPIL3, PPIP5K1, PPIP5K2, PPM1D, PPP1CA, PPP1R12A, PPP1R16A, PPP1R7, PPP2R2D, PPP3CB, PPP4C, PPP5C, PPP6R2, PQBP1, PRC1, PRDM2, PRDM4, PRDX5, PREB, PREPL, PRKAA1, PRKAB2, PRMT2, PRMT7, PROM2, PROSER1, PRP4K, PRPF40B, PRPSAP2, PRR11, PRR14, PRR14L, PRR3, PRRC2A, PRRC2B, PRRG4, PRUNE1, PSAP, PSMA1, PSMA4, PSMA5, PSMA6, PSMD4, PSMD6, PSME3IP1, PSPH, PTBP1, PTER, PTK2, PTP4A2, PTPN18, PTPN2, PTPN4, PTPRG, PTPRK, PTS, PUDP, PUM1, PUM2, PUS1, PUS10, PVR, PXN, PYCR1, QDPR, QPCTL, QRICH1, R3HDM2, RAB11FIP2, RAB25, RAB29, RAB35, RAB3IP, RAB40B, RAB5C, RAB5IF, RAB9A, RABEP1, RABEPK, RABGAP1L, RABL2A, RABL3, RACGAP1, RAD1, RAD18, RAD51AP1, RAF1, RALGPS2, RANBP17, RAP1GAP2, RAPGEF2, RAPH1, RARS1, RASEF, RAVER1, RB1CC1, RBBP8, RBCK1, RBFOX2, RBIS, RBM14-RBM4, RBM25, RBM3, RBM39, RBM4, RBM42, RBM47, RBM5, RBPMS, RC3H2, RECQL, RECQL5, REEP4, RELL2, REPIN1, REPS1, REV1, REV3L, REX1BD, RFFL, RGS19, RHNO1, RHOBTB3, RHOC, RHOQ, RHOT2, RHPN1, RIC1, RIC8A, RIC8B, RIN2, RMDN1, RMND1, RMND5B, RNASEK, RNF13, RNF14, RNF150, RNF167, RNF185, RNF2, RNF41, RNF43, RNF7, RNGTT, RNLS, RNPEPL1, RNPS1, RO60, ROBO1, RPA2, RPAIN, RPAP1, RPE, RPH3AL, RPL17, RPL21, RPLP0, RPLP1, RPP14, RPRD2, RPS16, RPS2, RPS24, RPS27, RPS3, RPS3A, RPS5, RPS6KA3, RPS6KA4, RPS6KB1, RPS6KB2, RPS6KL1, RPS9, RPUSD1, RSBN1, RSPH1, RSPRY1, RTCA, RTKN, RTN4, RUFY1, RUSF1, RWDD1, RWDD2B, RXRB, SACM1L, SAFB2, SAMD11, SAMD4B, SAP30L, SAPCD2, SAR1B, SAT1, SAT2, SBF1, SCAF11, SCAMP5, SCAP, SCARB1, SCLY, SCRIB, SCUBE2, SDHAF2, SDHC, SDR39U1, SDSL, SEC16A, SEC61A2, SELENBP1, SELENOF, SEMA3C, SEMA4F, SENP7, SEPSECS, SEPTIN10, SEPTIN11, SEPTIN7, SERPINA1, SESN2, SETD3, SETD4, SETD5, SEZ6L2, SF1, SFI1, SFXN2, SGCB, SGSH, SH2B1, SH3BP1, SH3BP2, SH3BP5, SH3D19, SH3GLB2, SH3YL1, SHC1, SHKBP1, SHLD2, SHMT2, SIDT1, SIGIRR, SIPA1L1, SIRT2, SIX5, SKA2, SKA3, SKP1, SKP2, SLC12A2, SLC12A5, SLC12A9, SLC15A2, SLC16A14, SLC22A17, SLC22A5, SLC23A2, SLC25A12, SLC25A13, SLC25A19, SLC25A26, SLC25A29, SLC25A38, SLC25A42, SLC27A3, SLC29A1, SLC29A2, SLC29A3, SLC2A8, SLC30A3, SLC30A6, SLC33A1, SLC33A2, SLC35A3, SLC35B1, SLC35B3, SLC37A1, SLC38A1, SLC38A6, SLC39A13, SLC44A1, SLC44A2, SLC45A4, SLC4A2, SLC4A7, SLC50A1, SLC52A2, SLC66A2, SLC66A3, SLC67A2, SLC71A2, SLC75A1, SLC7A2, SLC9A7, SLC9B2, SLC9D1, SLCO4A1, SLMAP, SLTM, SLX1A, SLX4IP, SLX9, SMAD2, SMAD4, SMARCC2, SMARCD1, SMC1A, SMC6, SMCHD1, SMG7, SMIM7, SMN2, SMNDC1, SNAPIN, SNF8, SNRNP70, SNRPA1, SNRPD2, SNU13, SNX13, SNX14, SNX19, SNX3, SNX5, SNX7, SOBP, SON, SOS2, SP110, SP2, SPAG5, SPAG9, SPATA13, SPATA20, SPATA7, SPATS2, SPATS2L, SPDYA, SPECC1, SPEG, SPEN, SPG7, SPHK2, SPIDR, SPIN1, SPINT1, SPNS1, SPOP, SPOPL, SPPL2A, SPPL2B, SPRING1, SPTLC1, SRA1, SRD5A3, SREBF1, SREK1IP1, SRP54, SRP9, SRPK2, SRRM2, SRSF3, SRSF4, SRSF7, SSBP2, SSBP3, SSBP4, SSH2, ST3GAL1, ST3GAL3, STAG2, STAP2, STARD3NL, STARD4, STAU1, STIL, STK11IP, STK16, STK25, STK3, STK32C, STK36, STK38, STN1, STOML1, STRBP, STRN3, STRN4, STX16, STX2, STX3, SUCO, SUDS3, SUGP2, SULF1, SULF2, SUMF1, SUMF2, SUN1, SUOX, SUPT6H, SURF2, SVIL, SYCP2, SYDE2, SYK, SYNCRIP, SYNE2, SYNE4, SYNGR2, SYNJ2BP-COX16, SYNRG, SYT1, SYT7, SYTL1, SYTL2, SYTL5, SZT2, TAB2, TAB3, TACC2, TAF11, TAF13, TAF1A, TAF1C, TAF6, TANC2, TARBP1, TARBP2, TARS2, TARS3, TASOR2, TATDN1, TAX1BP3, TBC1D10A, TBC1D12, TBC1D14, TBC1D31, TBC1D32, TBC1D5, TCERG1, TCF25, TCFL5, TCIRG1, TCP11L2, TCTN1, TDRD1, TDRD3, TEAD2, TEAD4, TEDC1, TELO2, TEP1, TET2, TFAM, TFAP2A, TFB2M, TFPI, TGFB2, THADA, THAP3, THBS3, THOC5, TIA1, TIAL1, TIMM17B, TIMM50, TJP1, TJP3, TKFC, TM7SF2, TM7SF3, TMC4, TMCC1, TMEM11, TMEM116, TMEM126B, TMEM129, TMEM138, TMEM141, TMEM143, TMEM161A, TMEM164, TMEM168, TMEM170A, TMEM175, TMEM179B, TMEM18, TMEM182, TMEM214, TMEM234, TMEM245, TMEM259, TMEM260, TMEM267, TMEM50A, TMEM62, TMEM63A, TMEM87A, TMEM94, TMEM9B, TMTC1, TMX3, TNIP2, TNK2, TNRC18, TOM1L2, TOMM34, TOP1MT, TOP2B, TOP3B, TOP6BL, TP53I11, TP53INP1, TP73, TPCN2, TPD52L1, TPD52L2, TPM2, TPM3, TPRA1, TPST1, TPTE, TPX2, TRA2B, TRADD, TRAF3, TRAPPC1, TRAPPC10, TRAPPC2, TRAPPC6A, TRAPPC8, TREX2, TRIM13, TRIM16, TRIM26, TRIM27, TRIM37, TRIM5, TRIM65, TRIP11, TRIP4, TRIP6, TRMT10A, TRMT11, TRMT2A, TRMT2B, TRMT61B, TRMU, TRNAU1AP, TRPM7, TRPS1, TRPT1, TSC22D4, TSEN15, TSEN54, TSLIG1, TSLIG3A, TSNARE1, TSPAN4, TSPAN6, TTC13, TTC23, TTC3, TTC38, TTC39A, TTC7A, TTC8, TTLL3, TUBD1, TUBE1, TUBGCP6, TUFT1, TUG1, TULP3, TUT7, TXNL4A, TYK2, TYMS, UACA, UAP1L1, UBA1, UBA2, UBA3, UBA52, UBA6, UBALD1, UBAP2, UBAP2L, UBE2B, UBE2C, UBE2D2, UBE2E1, UBE2I, UBE2J2, UBE2K, UBE2Q2, UBE2T, UBE3A, UBE3C, UBN2, UBR7, UBXN11, UBXN2B, UBXN6, UCHL5, UFD1, UGDH, UHRF2, ULK3, UPF3A, UQCC1, UQCC6, URB1, URI1, UROS, USO1, USP10, USP13, USP14, USP25, USP28, USP3, USP32, USP34, USP45, USP48, USP53, USP54, USP9X, USPL1, UTP20, VAMP7, VAPB, VARS1, VARS2, VAV3, VCPKMT, VKORC1L1, VMP1, VPS13B, VPS16, VPS28, VPS33A, VPS36, VPS52, VPS53, VPS54, VPS8, VRK2, VRK3, VSIG10, WARS1, WASF1, WASHC2A, WASHC4, WASHC5, WBP1, WBP2, WDFY3, WDR17, WDR20, WDR26, WDR37, WDR45B, WDR6, WDR73, WDR77, WDR81, WDR90, WIPF1, WIZ, WNK1, WNK2, WRNIP1, WWC3, WWP1, WWP2, XPO6, XPR1, XYLB, YARS1, YBEY, YBX3, YDJC, YIF1A, YIPF1, YIPF2, YIPF3, YLPM1, YPEL3, YTHDF1, YTHDF3, YWHAE, YWHAZ, ZBTB21, ZBTB41, ZBTB7B, ZC3H11A, ZC3H14, ZC3H18, ZC3H4, ZCCHC10, ZDHHC16, ZDHHC20, ZDHHC3, ZDHHC4, ZFAND1, ZFAND3, ZFAND6, ZFP69B, ZFPL1, ZFYVE19, ZFYVE21, ZMIZ1, ZMYND8, ZNF138, ZNF142, ZNF146, ZNF148, ZNF185, ZNF195, ZNF211, ZNF227, ZNF23, ZNF254, ZNF260, ZNF263, ZNF3, ZNF317, ZNF346, ZNF384, ZNF410, ZNF433, ZNF512B, ZNF518A, ZNF519, ZNF530, ZNF551, ZNF561, ZNF573, ZNF592, ZNF598, ZNF614, ZNF621, ZNF638, ZNF639, ZNF654, ZNF687, ZNF688, ZNF707, ZNF75A, ZNF75D, ZNF761, ZNF772, ZNF774, ZNF778, ZNF786, ZNF791, ZNF81, ZNF85, ZNF862, ZNF91, ZNF92, ZNG1A, ZNG1B, ZNG1E, ZNG1F, ZNHIT1, ZSCAN32, ZZEF1
Column: can-25-4971_table_s10_suppst10.xlsx-EMPTY-SE_MATS_JC-geneSymbol

Genes (204): ABHD5, ABLIM1, ACTB, ADAM17, AGTPBP1, AHDC1, ALG12, ALKBH6, ANK1, ANKRD23, AP1G2, ARHGEF1, ARNT, ARRDC1, ATP13A2, BAIAP3, BMP1, C14orf93, C1orf159, C1orf35, CC2D1B, CCDC125, CCDC74A, CCNJ, CDC27, CDK10, CDK13, CELF1, CENPK, CENPT, CEP57L1, CFAP119, CHD2, CHD3, CHD4, CLK4, COPS3, COQ7, CSTF2, DCAF5, DDB2, DENND4A, DGKH, DGKZ, DNAJC13, DNAJC21, DPM1, EEF1D, EFEMP1, EIF4A1, EIF4A2, ELAC1, EMSY, EPB41, ERI3, FANK1, FBXL6, FDXR, FTH1, FUZ, GART, GFUS, GMIP, GMPPA, GPATCH4, GPHRB, GPSM2, GREB1, HDAC10, HDAC9, HLA-C, HSF4, HSPBP1, HYAL3, IBTK, IFI27L1, IKZF5, ING4, ITCH, ITFG2, KANSL3, KATNB1, KDM5C, KRT8, LARGE2, LETMD1, LLGL2, LYPLA2, MAP4K2, MARVELD2, MCOLN1, MED13L, MEF2D, MGAT4B, MICAL1, MIF4GD, MIGA1, MIGA2, MOK, MPDU1, MPND, MSTO1, MTBP, MTFR1L, MYADM, MYL6, NAB1, NCAPG2, NDRG2, NECAB3, NKAPD1, NPAS2, NPHP3, NPHP4, NSUN3, NUP62, NUP88, ODF2, OSBPL7, OSGEPL1, OXNAD1, PABPC1L, PCBP3, PER3, PFKL, PHF21A, PHYKPL, PIERCE1, PMEL, POLG, POMZP3, PON2, POP4, PPIP5K1, PPP1R12B, PPP1R9B, PRDM4, PRPF40B, PSRC1, PTPN23, PUM1, PUS7, RAP1GDS1, RASAL1, RBM12, RBM42, RBM5, RER1, RHBG, RHOT2, RICTOR, RIPOR1, RIPOR3, RNH1, RNPC3, RPLP0, RPS15, RPS24, RPS6KA3, SARM1, SECISBP2, SELENBP1, SETD4, SETD6, SLC22A17, SLC25A4, SLC37A3, SLC38A10, SLC52A2, SLC75A1, SNX2, SPG7, SYCP2, SYMPK, TANGO2, TARBP2, TATDN3, TDRD3, TIRAP, TMEM141, TMEM184A, TMEM39B, TMEM52, TMEM63A, TMEM91, TNPO1, TP53I13, TRIM8, TRIQK, U2AF1L4, USP33, VPS51, WDR45, WDR90, WHAMM, XRCC3, ZNF227, ZNF512, ZNF7, ZNF706, ZNF76, ZNF780B, ZWINT, ZZEF1
Column: can-25-4971_table_s11_suppst11.xlsx-PSAT1-A3SS_MATS_JC-GeneID; can-25-4971_table_s11_suppst11.xlsx-PSAT1-A3SS_MATS_JC-geneSymbol

Genes (158): AACS, ACAA1, ACCS, ACSF3, ACTL6A, ADCY6, ADGRV1, AGER, ALG3, ALKBH6, ANAPC4, ANKRD12, AP1G1, ATP13A2, ATXN2L, AURKA, B4GALT4, BCL3, BECN1, BRCA1, BUD23, C1orf35, CAPN10, CCDC120, CCDC14, CDC25C, CDK10, CDK11A, CENPK, CENPT, CLCN2, CLN3, CNOT8, CPEB2, CPNE1, CRELD1, CSAD, CTNND1, CTSL, CYB5R5, DEF8, DGLUCY, DNAAF3, DNASE1, DOCK7, DPAGT1, EEF2K, EIF3K, ERBIN, ERI2, ESYT3, FGFR4, FLNB, GAA, GMIP, HP1BP3, HSCB, IL4I1, ILKAP, INPP5K, INTS14, ITPR1, KRABD4, LARP1, LARS1, LAS1L, LETMD1, LLGL1, LMBR1L, LMX1B, MAN2A2, MBD5, MDM2, MED12, MED23, MIER1, MRPL38, NAA10, NAA16, NCAPG, NCOR1, NDUFAF7, NDUFS8, NELFCD, NEMP1, NFIB, NFKBIL1, NGLY1, NT5M, OCIAD1, PELP1, PEX5, PHKG2, PIGG, PIGT, PLRG1, PML, PMS1, PNPO, POMT2, PPFIA1, PPIE, PQBP1, PSMA4, PTK2, RAB15, RCAN3, RHOT2, RNF13, RPS6KL1, RSKR, SETD2, SFXN2, SLC12A7, SLC29A3, SLC2A6, SLC39A13, SLC4A7, SLC50A1, SMARCAL1, SMUG1, SSX2IP, STAT2, STX16, TANGO2, TDRKH, THBS3, TIA1, TIRAP, TM7SF2, TMBIM4, TMEM126A, TMEM126B, TMEM218, TMEM52, TMEM79, TMEM9, TMEM94, TP53I3, TRIM7, TRPT1, TSTD2, TTC19, USP21, USP54, USP8, WNK1, YAP1, ZBTB35, ZC3H14, ZGPAT, ZMYM3, ZNF101, ZNF266, ZNF410, ZNF561, ZNF652, ZNF692
Column: can-25-4971_table_s11_suppst11.xlsx-PSAT1-A5SS_MATS_JC-GeneID

Genes (159): AACS, ACAA1, ACCS, ACSF3, ACTL6A, ADCY6, ADGRV1, AGER, ALG3, ALKBH6, ANAPC4, ANKRD12, AP1G1, ATP13A2, ATXN2L, AURKA, B4GALT4, BCL3, BECN1, BRCA1, BUD23, C1orf35, CAPN10, CCDC120, CCDC14, CDC25C, CDK10, CDK11A, CENPK, CENPT, CLCN2, CLN3, CNOT8, CPEB2, CPNE1, CRELD1, CSAD, CTNND1, CTSL, CYB5R5, DEF8, DGLUCY, DNAAF3, DNASE1, DOCK7, DPAGT1, EEF2K, EIF3K, ERBIN, ERI2, ESYT3, FGFR4, FLNB, GAA, GMIP, HP1BP3, HSCB, IL4I1, ILKAP, INPP5K, INTS14, ITPR1, KRABD4, LARP1, LARS1, LAS1L, LETMD1, LLGL1, LMBR1L, LMX1B, MAN2A2, MBD5, MDM2, MED12, MED23, MIER1, MRPL38, NAA10, NAA16, NCAPG, NCOR1, NDUFAF7, NDUFS8, NELFCD, NEMP1, NFIB, NFKBIL1, NGLY1, NT5M, OCIAD1, PELP1, PEX5, PHKG2, PIGG, PIGT, PLRG1, PML, PMS1, PNPO, POMT2, PPFIA1, PPIE, PQBP1, PSMA4, PTK2, RAB15, RCAN3, RHOT2, RNF13, RPS6KL1, RSKR, SETD2, SFXN2, SLC12A7, SLC29A3, SLC2A6, SLC39A13, SLC4A7, SLC50A1, SMARCAL1, SMUG1, SSX2IP, STAT2, STX16, TANGO2, TBC1D7, TDRKH, THBS3, TIA1, TIRAP, TM7SF2, TMBIM4, TMEM126A, TMEM126B, TMEM218, TMEM52, TMEM79, TMEM9, TMEM94, TP53I3, TRIM7, TRPT1, TSTD2, TTC19, USP21, USP54, USP8, WNK1, YAP1, ZBTB35, ZC3H14, ZGPAT, ZMYM3, ZNF101, ZNF266, ZNF410, ZNF561, ZNF652, ZNF692
Column: can-25-4971_table_s11_suppst11.xlsx-PSAT1-A5SS_MATS_JC-geneSymbol

Genes (162): ACP2, ADAM15, ADIPOR1, ADK, AP2M1, ARHGAP4, ARMC2, ATG13, ATG4D, B4GALT4, BAIAP2L1, BICDL1, BMP2K, BOK, CACNA1D, CARD8, CCM2L, CCNB1IP1, CENPO, CFAP119, CIB1, CNPY2, COP1, CORO1C, CPT1A, CPT1C, CSGALNACT2, CYRIB, DAP3, DIAPH3, DLG1, DLST, DMKN, ECD, ECE1, EIF4G1, EXOC5, EXOG, EXOSC1, EXOSC9, FAM185A, FAM227B, FBRSL1, FBXL6, FXYD3, GLS, GPHRA, GRB14, GSS, HACE1, HAUS4, HLCS, IDH3G, INO80E, INPP5F, INPPL1, INTS4, ITGB6, JAG2, JARID2, JMJD7-PLA2G4B, KIF13B, LCMT1, LIN37, LRRC49, MARK3, MBNL2, MDM2, MED13, MTCH2, MTMR2, MYEF2, MYSM1, NAA35, NASP, NAXE, NBPF12, NBPF8, NEURL1B, NGLY1, NHSL3, NPIPA6, NPNT, NSUN2, NT5C2, PCBP3, PIGK, PILRB, PKM, PMM2, PRELID3A, PRIMPOL, PRRC2A, PSMA4, PSMC3, RABL2B, RAD23B, RANBP10, RAPGEF3, RFX2, RHBG, RIBC1, RNF121, RNF24, RPL10, SAP30BP, SAR1B, SCP2, SKIC8, SLC12A8, SLC25A39, SLC29A2, SLC37A3, SLC3A2, SLC66A3, SLMAP, SMG1, SMTNL2, SNED1, SOBP, SP3, SPIN1, SPINT2, SS18, STK25, STRN3, SUN1, SYCP2, SYTL4, TACC2, TARS2, TBCE, TBL1XR1, TCFL5, TDRD5, THRB, TM7SF2, TMBIM6, TMEM126B, TNRC6A, TPTE, TRA2A, TRAPPC9, TRIM37, TSC22D4, TTC23, TTYH3, TYK2, U2AF1, UBAP2, UBE2C, UBE2Q2, UBE3A, USP28, VIPR1, WDTC1, WNK2, ZFR, ZFYVE26, ZNF346, ZNG1E, ZSWIM7
Column: can-25-4971_table_s11_suppst11.xlsx-PSAT1-MXE_MATS_JC-GeneID

Genes (161): ACP2, ADAM15, ADIPOR1, ADK, AP2M1, ARHGAP4, ARMC2, ATG13, ATG4D, B4GALT4, BAIAP2L1, BICDL1, BMP2K, BOK, CACNA1D, CARD8, CCM2L, CCNB1IP1, CENPO, CFAP119, CIB1, CNPY2, COP1, CORO1C, CPT1A, CPT1C, CSGALNACT2, CYRIB, DAP3, DIAPH3, DLG1, DLST, DMKN, ECD, ECE1, EIF4G1, EXOC5, EXOG, EXOSC1, EXOSC9, FAM185A, FAM227B, FBRSL1, FBXL6, FXYD3, GLS, GPHRA, GRB14, GSS, HACE1, HAUS4, HLCS, IDH3G, INO80E, INPP5F, INPPL1, INTS4, ITGB6, JAG2, JARID2, JMJD7-PLA2G4B, KIF13B, LCMT1, LIN37, LRRC49, MARK3, MBNL2, MDM2, MED13, MTCH2, MTMR2, MYEF2, MYSM1, NAA35, NASP, NAXE, NBPF12, NBPF8, NEURL1B, NGLY1, NHSL3, NPNT, NSUN2, NT5C2, PCBP3, PIGK, PILRB, PKM, PMM2, PRELID3A, PRIMPOL, PRRC2A, PSMA4, PSMC3, RABL2B, RAD23B, RANBP10, RAPGEF3, RFX2, RHBG, RIBC1, RNF121, RNF24, RPL10, SAP30BP, SAR1B, SCP2, SKIC8, SLC12A8, SLC25A39, SLC29A2, SLC37A3, SLC3A2, SLC66A3, SLMAP, SMG1, SMTNL2, SNED1, SOBP, SP3, SPIN1, SPINT2, SS18, STK25, STRN3, SUN1, SYCP2, SYTL4, TACC2, TARS2, TBCE, TBL1XR1, TCFL5, TDRD5, THRB, TM7SF2, TMBIM6, TMEM126B, TNRC6A, TPTE, TRA2A, TRAPPC9, TRIM37, TSC22D4, TTC23, TTYH3, TYK2, U2AF1, UBAP2, UBE2C, UBE2Q2, UBE3A, USP28, VIPR1, WDTC1, WNK2, ZFR, ZFYVE26, ZNF346, ZNG1E, ZSWIM7
Column: can-25-4971_table_s11_suppst11.xlsx-PSAT1-MXE_MATS_JC-geneSymbol

Genes (219): ABCA2, ABCC8, ABHD14A-ACY1, ACAD11, ACADVL, ACTB, ADCY6, ADHFE1, ALDH3B1, ALOX15, AMBRA1, AMDHD2, AMT, ANO9, ARAP1, ARID5A, ARSA, ATAT1, ATG16L2, ATP6V0B, ATXN2L, BAP1, BCKDHA, BCL3, BECN1, BHLHE40, BTBD3, BTNL9, CARM1, CARS2, CCDC125, CCDC150, CCDC24, CD151, CDCA7, CDIN1, CDK5RAP3, CENPT, CFAP119, CFAP298, CHD4, CHTF18, CHTOP, CIRBP, CLIC3, CNTROB, COCH, CTPS1, DCTN1, DDX11, DDX27, DDX52, DNM1, DOC2A, DPF1, DVL3, DYNC1H1, DYNC1LI1, EEIG1, EIF3B, ERCC3, ESPN, FAM219B, FAM241B, FAM50A, FBRSL1, FBXL6, FDX2, FDXR, FLII, FLNB, FTH1, FTSJ3, GABRD, GAK, GALK1, GCDH, GCH1, GGNBP2, GMPPA, GUK1, HAGHL, HAUS7, HCN3, HNRNPU, HRAS, HSF1, HYOU1, IDH3B, IMP4, ING4, INPP5J, INTS11, INTS3, IRF5, ISCU, ISYNA1, JMJD8, MAF1, MAN2C1, MAPK8IP3, MED13L, MICAL1, MLST8, MPHOSPH8, MROH1, MRPL55, MTA1, MUS81, MXD3, MYBBP1A, MYO15B, NELFCD, NGLY1, NKTR, NPHP4, NSMF, NT5C3B, NUCB1, NUP62, OSGEPL1, PACS2, PAF1, PAPOLG, PCBP4, PCYT2, PDCD6, PFDN5, PHB2, PISD, PKD1, PLCD1, PLK3, PNKP, PNPLA2, PNPLA7, POMGNT1, POR, PRIM1, PSMD13, PTBP1, PWWP3A, QARS1, RABL6, RACK1, RAD52, RBM8A, RELT, REPS1, RGL2, RIOK1, RIPOR1, RNASEH2A, RPAIN, RPL10, RPL12, RPL17, RPL23, RPL38, RPS15, RPS9, RUSC1, SARM1, SCNN1D, SCRIB, SEPTIN4, SF3B1, SHMT2, SIRT6, SKIC2, SLC10A3, SLC12A4, SLC2A6, SLC37A4, SOCS2, SPAG4, SPG7, SPIN3, SRA1, SRSF7, STUB1, TBCE, TCEA2, TCF25, TCF3, TIMM21, TMEM107, TMEM147, TMEM218, TMEM234, TMEM52, TMEM79, TOX4, TRIP10, TRMU, TRPV1, TSC1, TSLIG3C, TSPAN31, TSPAN4, TUBA4A, U2AF1L4, UBQLN1, UBXN1, UCK1, USP21, VPS28, WDR45, WDR74, WDR90, WDR97, XAB2, ZBED11, ZFPL1, ZGPAT, ZNF160, ZNF311, ZNF517, ZNF789
Column: can-25-4971_table_s11_suppst11.xlsx-PSAT1-RI_MATS_JC-GeneID

Genes (217): ABCA2, ABCC8, ABHD14A-ACY1, ACAD11, ACADVL, ACTB, ADCY6, ADHFE1, ALDH3B1, ALOX15, AMBRA1, AMDHD2, AMT, ANO9, ARAP1, ARID5A, ARSA, ATAT1, ATG16L2, ATP6V0B, ATXN2L, BAP1, BCKDHA, BCL3, BECN1, BHLHE40, BTBD3, BTNL9, CARM1, CARS2, CCDC125, CCDC150, CCDC24, CD151, CDCA7, CDIN1, CDK5RAP3, CENPT, CFAP119, CFAP298, CHD4, CHTF18, CHTOP, CIRBP, CLIC3, CNTROB, COCH, CTPS1, DCTN1, DDX11, DDX27, DDX52, DNM1, DOC2A, DPF1, DVL3, DYNC1H1, DYNC1LI1, EEIG1, EIF3B, ERCC3, ESPN, FAM219B, FAM241B, FAM50A, FBRSL1, FBXL6, FDX2, FDXR, FLII, FLNB, FTH1, FTSJ3, GABRD, GAK, GALK1, GCDH, GCH1, GGNBP2, GMPPA, GUK1, HAGHL, HAUS7, HCN3, HNRNPU, HRAS, HSF1, HYOU1, IDH3B, IMP4, ING4, INPP5J, INTS11, INTS3, IRF5, ISCU, ISYNA1, JMJD8, MAF1, MAN2C1, MAPK8IP3, MED13L, MICAL1, MLST8, MPHOSPH8, MROH1, MRPL55, MTA1, MUS81, MXD3, MYBBP1A, MYO15B, NELFCD, NGLY1, NKTR, NPHP4, NSMF, NT5C3B, NUCB1, NUP62, OSGEPL1, PACS2, PAF1, PAPOLG, PCBP4, PCYT2, PDCD6, PFDN5, PHB2, PISD, PKD1, PLCD1, PLK3, PNKP, PNPLA2, PNPLA7, POMGNT1, POR, PRIM1, PSMD13, PTBP1, RABL6, RACK1, RAD52, RBM8A, RELT, REPS1, RGL2, RIOK1, RIPOR1, RNASEH2A, RPAIN, RPL10, RPL12, RPL17, RPL23, RPL38, RPS15, RPS9, RUSC1, SARM1, SCNN1D, SCRIB, SEPTIN4, SF3B1, SHMT2, SIRT6, SKIC2, SLC10A3, SLC12A4, SLC2A6, SLC37A4, SOCS2, SPAG4, SPG7, SPIN3, SRA1, SRSF7, STUB1, TBCE, TCEA2, TCF25, TCF3, TIMM21, TMEM107, TMEM147, TMEM218, TMEM234, TMEM52, TMEM79, TOX4, TRIP10, TRMU, TRPV1, TSC1, TSLIG3C, TSPAN31, TSPAN4, TUBA4A, U2AF1L4, UBQLN1, UBXN1, UCK1, USP21, VPS28, WDR45, WDR74, WDR90, WDR97, XAB2, ZBED11, ZFPL1, ZGPAT, ZNF160, ZNF311, ZNF517, ZNF789
Column: can-25-4971_table_s11_suppst11.xlsx-PSAT1-RI_MATS_JC-geneSymbol

Paper: PMC13669733 (part 6 of 16)
